Paper: PMC7014750
Gene lists read by software from the paper's tables and supplementary files (Rummagene). Names were converted to human gene symbols, whatever the organism studied; row order is not kept.

Column: 12920_2020_673_MOESM1_ESM.docx-2-Unnamed_1
Caption: There were **1**  Additional file 1: Table S1. GSE datasets of renal transplant patients. Table S2. The overlapping DEGs in the comparison of stable and chronic rejection groups. Table S3. The overlapping DEGs in the comparison of acute rejection and stable groups. Table S4. The overlapping DEGs in the comparison of acute rejection and chronic rejection groups
Genes (9): CD48, ADA, FNBP1, EVI2B, MAP4K1, PTPRC, ALB, CYP3A4, LILRB2

Column: 12920_2020_673_MOESM1_ESM.docx-3-Unnamed_1
Genes (15): HLA-DRB1, HLA-F, HLA-DPB1, TYROBP, CASP1, HLA-DPA1, FCGR3B, CD86, SRGN, GPR65, HLA-DRB4, HLA-DRA, NCF2, GBP1, PSMB9
